Paper: PMC13142996
Source: Rummagene, which extracts columns of genes from supplementary tables. Genes are given as human symbols even where the study used another organism, and not in the table's order.

Column: pnas.2521310123.sapp.pdf-2-Gene; pnas.2521310123.sapp.pdf-2-GeneID
Genes (29): HOXD13, MITF, SHOX2, ZNF385B, ZNF737, ZNF280A, STAT2, CUX2, SATB1, ZFHX4, FOXP2, PRRX1, SP140, PURG, MYCL, LHX9, HES1, ONECUT1, FOXD1, ZNF626, RARB, ZNF114, ASCL1, DMRTA2, MEIS1, ZNF493, ZNF404, ZNF844, ZNF610

Column: pnas.2521310123.sapp.pdf-3-Gene; pnas.2521310123.sapp.pdf-3-GeneID
Genes (30): SMAD6, EGR1, GATA3, HLF, ATOH8, FOXP3, MAZ, YBX2, HNF4A, OVOL1, ERF, XBP1, ZNF512B, HNF1A, SOX18, ETV4, SNAI1, FOS, LYL1, ATF5, CSRNP1, NKX3-1, MESP2, ZNF296, MBD3, TEAD4, MEIS3, MAFB, IRF6, FOXQ1

Column: pnas.2521310123.sapp.pdf-4-Antibodies
Genes (11): OPA1, TFAM, GPC3, MFN2, HES1, FIS1, SOX9, TBX3, FOXA2, KRT19, MFN1
